Gene lists read by software from the paper's tables and supplementary files (Rummagene). Names were converted to human gene symbols, whatever the organism studied; row order is not kept.

Genes (395): LARGE2 GPRC5B PADI4 CIITA CFAP20DC ANKRD22 SULF2 MMP10 MAMDC2 ATP6V1B1 POU2AF3 CMPK2 CALB1 DAPL1 ANK1 CDH5 ALDH3A1 PRR5L OLR1 FGF1 PTPRZ1 FOXL1 TGM4 ARHGAP28 ABLIM3 FZD1 DKK3 LAMC2 CYP24A1 EFR3B MARCKSL1 NRG2 PLXNA4 AQP1 KLK11 PKIB SCNN1A SLC39A2 SHROOM4 GRID1 RHOV RASSF5 TCN1 FABP4 BIRC3 SEMA5B E2F1 ELAPOR1 TARP TAGLN RDH16 HPGD LCN2 CHST11 ITGA7 TRABD2A RGS7 KIFC3 POPDC1 CH25H GIMAP2 EDNRA FGF2 AGR2 NR3C2 SFRP1 BARX2 KLK6 OLFM4 PALLD ZNF606 STK32A FOXQ1 OR1F1 OAS2 SECTM1 FKBP7 MPPED1 BCO1 GABBR2 MAF KIF3C HEG1 E2F2 COL27A1 SOX2 RGS16 CEACAM5 LDHD TPM1 VGLL4 MMP9 PRELP SH3GL3 ERP27 GRHL3 VWA5A GCAT INPP5D CAMK1D MYLK FLRT3 HPCAL4 NGFR WNT11 DHRS2 SLC1A4 FIBCD1 CYP2W1 FOXN1 FLRT2 CNTF SERPINB10 PAPPA PHLDB1 ABCB11 NGEF CD7 TGM1 CYP4F12 MMD TCHHL1 MMP2 THEM5 TM4SF19 ZNF804A KIF4B COL4A1 HPDL PMEPA1 TNFRSF11A GNG2 ADRA1B MYH15 TMEM45B ULK1 FN1 CDH23 CNGB1 LTBP2 HNF4G MTURN SLC15A3 ELF3 TGFB2 HERC5 LIX1L GPR132 TMEM86A ARG2 SPINK5 DNAH5 SCEL BMP3 MYOZ1 SHF KRT9 ECHDC1 WNT3 SERPINB4 XKRX MALL ZNF488 CILP TSPAN8 FAM111B CEACAM6 LUM IDO1 CA12 TNC HEY2 LTBP1 KANK4 LIPG ARL4C KCTD15 CGB5 ID3 WDR76 LYPD6B AMIGO2 ACE2 RAET1E CGB7 STC2 TGFBR3 RASEF DYNLT3 TIAM2 RGCC AMTN ID4 STOX1 LYPD2 TGM2 SEMA7A ID1 CXCL8 THRB KRT4 RASD2 PGLYRP3 PADI3 BLCAP TMEM88 GPC4 AKAP12 MN1 KCNS3 FSTL3 MATN3 SPOCD1 PSCA KPNA7 KITLG AIM2 RNF39 PLEKHG1 VASN MMP13 HSF2BP SKIL ETV7 SHANK2 ROR2 CCL22 OLFM2 RASGRP1 TAS1R3 CCL17 HERC3 NOXA1 RIBC2 KCNK3 IL20RA SCGB1A1 SPOCK1 FOXJ1 PLAAT4 LZTS1 IFIT2 MCOLN3 SDR9C7 NFATC2 GEM PDGFB MYOM3 PRR9 PTPRB SLC9A2 SPHK1 RAPGEF4 GFPT2 DACT1 CCNE2 DYSF CCN2 SCN7A TMCC2 COL5A1 HS3ST2 ADAM8 RNF144A SRGAP3 DTL SERPINB3 CDH2 PLAAT2 TMEM140 MAB21L3 COL16A1 SULT2B1 CCDC80 IL11 PCDHGA9 LYNX1 SYNDIG1 AQP3 ADRB2 CDKN2B KRT1 IRAK2 SMIM3 TRMT9B NGB TBX20 CSF1R LMO1 CYP1B1 PLAC8 WNT4 R3HDML CHRM3 TRIM31 FCRLA TGM5 CYP3A7 ADCY1 DPYSL3 SCML1 SLC37A4 KRT3 ALPG CCN5 KLRG2 SLCO4A1 ALDH1A1 FAM221A NACAD ITGB6 NAALADL2 PLLP NR1H3 BIRC7 MSC TGFBI AGAP2 ATP2C1 CSDC2 NFKBIZ CSAG3 EPHA3 HAUS3 ADAMTS7 CXCR2 WNK2 HTR1D S100P VIPR1 PDE4C NR5A2 CLDN8 DCBLD1 ADAMTS15 ALPP RASL11A SIK1 RSAD2 KLHL6 ADAM19 TMT1B OASL RBMS3 PAK3 MDGA1 DEFB1 NGF SYTL5 WIPI1 PHEX TMC1 PLPP3 EPB41L4A SLC7A8 GPR15LG MB SLC2A12 SIRPA SERPINE1 PGLYRP4 GPR75 LY6G6C CST6 FBP1 SOX4 MAP7D2 LCOR GSDMB MBOAT1 KRT13 BSPRY SOX9 TMOD1 SERPINE2 PRKCA GGT6 ST6GALNAC1 CYP26A1 SCNN1G CGB8 PTGES PADI1 SLPI NEURL3 CSAG1 GBP2 ADA SOX18 CCM2L SPRR1A SLC22A3 ANOS1 FLG CD86
Column: mmc5.xlsx-TGFb_logFC_2-FRD0_05-Unnamed_0
Caption: expressing TGFB2-AS1, we performed AmpliSeq RNA sequencing before and after TGF-β stimulation (Figure 4; **Table S5**)  Table S5. List of Differentially Expressed Genes after TGFB2-AS1 Overexpression or TGF-β Stimulation, Related to Figure 4Excel table with 14 sheets labeled as follows and containing the following data: TGFb logFC 2-FRD0.05: Genes upregulated (logFC > 2) or downregulated (logFC < −2) with an FDR < 0.05 comparing HaCaT cells stably transfected with pcDNA and treated with TGFβ for 24 h versus untreated. TAS logFC 2-FRD0.05: Genes upregulated (logFC > 2) or downregulated (logFC < −2) with an FDR < 0.05 comparing HaCaT cells stably transfected with pcDNA3-TGFB2-AS1 versus cells stably transfected with pcDNA3, both unstimulated. T_TAS logFC 2-FRD0.05: Genes upregulated (logFC > 2) or downregulated (logFC < −2) with an FDR < 0.05 comparing HaCaT cells stably transfected with pcDNA3-TGFB2-AS1 and treated with TGFβ for 24 h versus HaCaT cells stably transfected with pcDNA3 and untreated. T_TAS vs_T logFC 2-FRD0.05: Genes upregulated (logFC > 2) or downregulated (logFC < −2) with an FDR < 0.05 comparing HaCaT cells stably transfected with pcDNA3-TGFB2-AS1 and treated with TGFβ for 24 h versus HaCaT cells stably transfected with pcDNA3 and treated with TGFβ for 24 h. Common down: Common downregulated genes in the following samples: HaCaT cells stably transfected with pcDNA3 and treated with TGFβ for 24 h; HaCaT cells stably transfected with pcDNA3-TGFB2-AS1 and untreated; HaCaT cells stably transfected with pcDNA3-TGFB2-AS1 and treated with TGFβ for 24 h. The logFC of each gene is shown in each of the 4 conditions of the experiment. Common down T & T+TAS: Common downregulated genes in the following samples: HaCaT cells stably transfected with pcDNA3 and treated with TGFβ for 24 h; HaCaT cells stably transfected with pcDNA3-TGFB2-AS1 and treated with TGFβ for 24 h. The logFC of each gene is shown in each of the 4 conditions of the experiment. Common down TAS & T+TAS: Common downregulated genes in the following samples: HaCaT cells stably transfected with pcDNA3-TGFB2-AS1 and untreated; HaCaT cells stably transfected with pcDNA3-TGFB2-AS1 and treated with TGFβ for 24 h. The logFC of each gene is shown in each of the 4 conditions of the experiment. Common up: Common upregulated genes in the following samples: HaCaT cells stably transfected with pcDNA3 and treated with TGFβ for 24 h; HaCaT cells stably transfected with pcDNA3-TGFB2-AS1 and untreated; HaCaT cells stably transfected with pcDNA3-TGFB2-AS1 and treated with TGFβ for 24 h. The logFC of each gene is shown in each of the 4 conditions of the experiment. Common up T & T+TAS: Common downregulated genes in the following samples: HaCaT cells stably transfected with pcDNA3 and treated with TGFβ for 24 h; HaCaT cells stably transfected with pcDNA3-TGFB2-AS1 and treated with TGFβ for 24 h. The logFC of each gene is shown in each of the 4 conditions of the experiment. Common up TAS & T+TAS: Co [...]

Genes (565): CSF1R KCNMB4 TCN1 SLC9A2 NETO2 ACOXL CDH2 ELAPOR1 PHLDB1 GRID1 DOK1 KLHL6 PRICKLE2 CDKN1A KRT4 CGB7 OXCT1 CYP39A1 ADAM28 CSDC2 AGR2 LAMC2 PLAU ANKRD44 CALB1 CCDC183 FAM221A MCOLN3 DYSF SERPINE1 POPDC3 MME COL5A1 GEM ZNF595 CCN2 SUSD2 AREG ZNF736 THEM5 CACNG4 MYL9 KIAA1549L TARP TLE2 TRABD2B SHANK2 TNS1 GABBR2 GPNMB CRIP1 AMTN ERBB4 HS6ST2 SIRPA SLC35F3 EN1 LYNX1 CEACAM5 TRPC1 NEURL3 TFAP2E ASL PADI3 SCEL ADAMTS12 OR51B5 LUZP2 PCDH11X IGSF9B VGLL4 TRIML2 SAA1 RTN4RL1 SEMA3E PAK3 LUM BICC1 AQP10 TMEM86A EEIG2 CST6 TC2N IVNS1ABP NNMT GPR75 ADAMTSL3 CCL17 IL12RB2 TAGLN HDAC9 OSBPL6 SERPINE2 HBE1 GNG2 PALLD ELOVL4 TPM1 PRR9 TIMP2 FUT8 HSF2BP MROH7 ARMCX1 SH3KBP1 LCP1 ROR2 TGFBI KCNJ2 MYOM3 MT1A CEACAM6 HECTD2 EDNRA PGLYRP3 MAP2 PALM TCEAL3 HTRA1 GPR15LG IFI27 TNC NRG2 VIM LOX SKIL CGB8 FFAR4 ADGRF4 SLC6A15 TRIM36 COL22A1 GAST KLK11 ARHGAP24 HERC3 BIRC7 ABLIM3 CALB2 RASSF4 SUSD4 AQP1 GNG11 ARHGEF9 ROBO1 LRRC34 DCBLD1 TOX S100P SLC39A8 PRPS1 RSKR KCNK10 SLC39A2 YPEL1 ATP8A2 CDK14 DAB2 MYOZ1 SYT1 PLSCR4 IL7 NFATC2 PTGES FGF17 SFRP1 FGF5 THEMIS2 SDR9C7 MLLT11 CCDC126 ABAT EYA2 MGLL DMD DKK3 LOC728392 MMD DOCK4 HS3ST2 KPNA7 KRABD3 SCGB1A1 ACSL4 SOX9 MAF FAR2 JAM3 SPHK1 LTBP1 NMUR2 CALCRL DLX5 MGAT5B CCM2L GASK1B MAMLD1 SHC3 MAP7D2 CGB5 STK32A UPK2 MB GPR155 PRELP MAFA IL21R SYNDIG1 RPH3AL SEMA6D PRAP1 KANK4 ECM1 FIBIN VSIG1 N4BP2L2 BBOX1 CD86 POLN ACSS3 PAPLN RASD2 PLEKHA6 ADAMTS15 EVPLL HTR1D FKBP7 SEMA7A CACNA1B APCDD1 TMEM59L WNK4 RTL8B DSCAM GRIK2 TLR6 BMP7 FCRLA KLRG2 FN1 SUSD1 PLLP HSH2D ANOS1 APC2 KCNK3 SH3BGRL SCN9A RNF128 MARCKSL1 HLTF RGS7 FAAH2 ASPHD2 ITGA1 TFCP2L1 TNXB KRT9 KCNS3 SATB1 ATP2C1 CNNM1 PRKAG3 MAFB PADI1 CNTN4 WNT3 TMEM170B PLEK2 ZNF429 CALHM5 SPON2 MLLT3 ARL4C STOX1 FOXB1 ZNF506 GLS FBXO32 MCF2L DLX6 GSTA4 SEMA5B WNT11 NGF ATP6V0D2 MPPED1 CFI RHOBTB1 EXOC3L4 KLK13 GDF6 SLC1A4 RASGRF1 ALOX12B MYH15 NTN5 SIM2 ATP8A1 BEND6 SIK1 DAPK1 IL11 PWWP3B LCOR P2RY6 HS3ST6 FZD1 WNT5B TMEM63C ETV5 GALC ECHDC1 LRP4 BAAT NEGR1 SCN7A DGKE ANKRD1 TGFB2 ITM2A CNTF HIPK2 APOE B4GALNT1 SCG5 ALPG FBP1 EPHA3 ARHGAP28 GLI2 CPNE8 TNNI2 NLRP1 TRIB2 BMERB1 THBS1 CLDN8 FBXO25 ZNF253 FLRT3 CRACD PAPPA BASP1 COL9A2 SATB2 PRR5L PSD3 PMFBP1 FLRT2 PLCE1 DOCK11 FABP4 MAP1B CAPN6 LYPD2 DNAJB5 MTURN IRAK2 COL4A4 KRTAP5-7 ABCA1 TTLL7 IL1RAPL2 LAMA4 RNF39 SPOCK1 ACE2 MSRB3 NAP1L3 SMCO4 MMP2 LY6D FRAS1 CYP2W1 DAZL FLNA PMEPA1 SCNN1G TMEM52B PITPNM3 TSPAN2 WNT7B MSLN FES CAMK4 WIPI1 SAMD11 POU2F3 FIBCD1 ATP2A3 TRPS1 PRDM8 ADGRA2 CALHM3 PBX3 FOXL2 FOXE1 R3HDML AMIGO2 ANTXR2 SLITRK6 TLR4 IL20RA CHST11 ARID3B FGF1 ARMCX3 BRSK1 CAMK1D TENM4 LGR6 PTGIS PGLYRP4 GABRP CHRM3 ALPP MINAR1 TMEM88 CFH COL16A1 MCTP1 PCLO GPR132 TCF7L1 PDE4C KLHL4 PCDH9 HPCAL4 RASGRP1 DACT1 ITGB6 BCAS1 FOXQ1 SRPX FST PRKCA VASN SLCO2A1 PDGFB PCYT1B SMIM3 TBX18 BMPER TAS1R3 TGM2 CMTM3 RPS27L SPOCD1 XYLT1 FOXN1 BNIP3 RIMS1 RASSF8 INHBA LY6G6C ZNF880 ABCB11 CCL2 MEX3D KLHL29 NCKAP5 RDH16 DSG4 ZNF808 IVL GRK3 RORB ZNF704 PPIC RIMS2 MMP9 RASEF ZNF804A SFMBT2 SHROOM4 PGM2L1 ADCY1 TENM1 ATP6V1B1 PRDM16 CYP26A1 ITPR1 ZNF486 ZNF528 TP53I11 SNAI1 ALDH3A1 FABP5 ADAM19 DHRS2 S100A9 TRIM31 SEMA5A ZNF214 KIFC3 LIX1L SLC22A3 PHEX POU3F1 SIMC1 IFI6 CALD1 CCDC71L ADAMTSL4 PTPRB MBOAT1 SPARC TP53INP2 TGFBR3 HOXB6 LARGE2 TSPAN7 KCNJ15 OLFM2 CYP4F12 LRRC24 PLXNA4 KIF3C ADRA1B MUC16 SLC9A9 ZFHX4 BTBD19 MTSS1 VGLL2 WNT7A PRSS3 FOXL1 MYLK CCBE1 RADX HEG1 CFAP263 KRT3 KCP SH3GL3 FOXJ1 MAMDC2 ITGAV CPED1 NUDT11 DEFB1 MX2 GPC4 POPDC1 AKAP12 TGM5 TFPI2 LIPG SLC2A12 NGB GAS2L2 ENPP4 BCORL1 TM4SF19 RBMS3 LCE1C FOXP2 IL1A KRT1 FAM43A GLI1 DNAH5 ENPP5
Column: mmc5.xlsx-TAS_logFC_2-FRD0_05-names

Genes (701): SH2B2 FABP5 CFAP263 RAB3D ELAPOR1 TRIM36 ATP8A2 SYNGR1 KCNMB4 TSPAN8 ABCA1 PDE3A TRPS1 TMEM88 RHOV AMTN HIPK2 EVPLL FAR2 PGM2L1 POU2F3 SLCO4A1 ASL RHOBTB1 PRKCA IL1A GPNMB TP53I11 RAET1E CLDN8 TRPC1 POPDC1 SH3GL3 ATP2C1 KSR2 ARHGAP24 ECHDC1 SCN7A PSAPL1 TCEAL3 MAFA E2F1 GPR155 DHRS2 CNTN4 IL12RB2 ZNF154 SYP TNC NEURL3 MMP12 THEM5 ATP6V0D2 CEACAM6 FOXJ1 VASN RNF128 AREG HTR1D CYP26A1 CCL17 SCN9A MAP7D2 ZNF253 PSCA TP53INP2 UPK2 GRHL3 TMEM140 LCP1 CDH23 PLSCR4 PDE4C RGS16 SCGB1A1 TENM1 EDNRA RIBC2 GNG2 PBX3 ADAMTS15 MSRB3 CCL22 NTN5 FAM111B AGR2 OLFM4 ATP6V1B1 KIF7 FZD1 KLHL6 KCNH3 ID1 FFAR4 FCRLA HM13 CFI CRIP1 ABLIM3 TRIB2 SIK1 KCNJ15 PSD3 ARHGEF9 PCDH11X MARCKSL1 SH3BGRL TAS1R3 MPPED1 IL1RAPL2 STOX1 SDR9C7 KRT9 SPINK5 TFPI2 CCM2L SMIM3 ID3 EPHX2 RADX PLAAT4 RTL8B HERC6 FUT8 ENPP4 PRKCD B4GALNT1 GEM TPM1 PELI2 PRKAG3 PWWP3B MEX3D FAM221A DOCK11 LUZP2 RIMS2 ROBO1 ASS1 GATA2 VSIG1 THRB CYP2W1 SEMA5A TBX20 TBX18 AMIGO2 ZFP36L2 PAK3 SLC2A12 SLC9A9 SLCO2A1 CLDN1 KITLG COL16A1 KCNK3 CAMK1D MYL9 LCE1C TENT5B THBS1 NRARP CAPN6 SERPINB3 IL21R CILP2 MMP2 LYPD2 RSKR SHANK2 ALDH3B1 SHROOM4 SLC39A2 PCLO CIITA SAA1 R3HDML LOC728392 GGT6 ANOS1 TGM5 ZNF528 NOXA1 MMP9 FRAS1 ARHGAP28 ZFTRAF1 SPOCK1 FOXQ1 POU2AF3 WIPI1 ANKRD1 NAP1L3 SRPX ZNF429 VILL HPDL MTURN CD86 KLK11 H4C9 PTGES KCP CLCA4 BMPER ERBB4 CACNG4 CCBE1 AQP1 PRR5L SERPINE2 POPDC3 COL22A1 FLRT2 HIPK4 BNIP3 ZNF488 RASSF8 TAGLN ITGA2B SLC6A15 GRID1 SFRP1 CSDC2 ABCB1 NCKAP5 HERC3 CMTM3 RASL11A BMP3 ZNF880 TEX19 FGF5 SATB2 LARGE2 DNAJB5 AK9 PLEK2 PLLP DAPK1 FBXO25 OXCT1 GNG11 ARMCX3 RORB AKAP12 TNS1 ABCB11 FAM43A FES ZFHX4 PPIE KCNS3 RIMS1 SATB1 EYA2 DACT1 SEMA6D LY6G6C H4C1 CST6 MINAR1 TFCP2L1 BLCAP NEGR1 SIPA1L2 ADAM19 OLFM2 TRIM31 KANK4 PLEKHA6 SIM2 ADGRF4 TMEM270 FN1 ENPP5 TMEM170B ANXA9 BEND6 P2RY6 LYPD6B MB BTBD19 MAB21L3 SYT1 TLR4 SLC37A4 PRDM8 IL7 ZNF600 RDH12 DLX5 CHRM3 CCDC126 ATP8A1 NCF2 COL9A2 KCNJ2 LRRC24 ALDH1A1 SECTM1 PRDM16 TRIM29 CALB2 ABI3BP KRT1 MSLN WNT11 ALDH3A1 ACSS3 GABBR1 PRPS1 TMEM59L CNTF HLTF GRIK2 NLRP1 ADCY1 DEFB1 RASGRP1 BCAS1 FOXL1 DKK3 KRT4 SCNN1G GAS2L2 ACE2 S100A9 SMCO4 GAST LAMA4 TC2N RBMS3 ITGB6 BASP1 GPR132 IL11 SUSD1 TNNI2 IFI6 KIFC3 MYOM3 TARP ETV5 LIPG PRPH DDX60 COL5A1 ZNF804A LTBP1 DLK2 NNMT CHST11 GLI1 DAZL TM4SF19 IVL PLCE1 CGB5 ZNF486 TNFAIP2 HID1 ID2 VGLL4 S100A4 DGKE NRG2 KLK13 NMUR2 ALPG TMEM52B THEMIS2 ITPR1 EPB41L4A H3C3 GASK1B UCP2 PRELP WNK4 INHBA ZNF214 RASSF5 SLITRK6 ACSL4 HDAC9 KRT13 GRK3 DYSF KRTAP5-7 RDH16 MCOLN3 KRT3 ANK1 TCN1 ANKRD44 MROH7 KLHL4 SERPINB10 BMERB1 PMEPA1 BAAT PCDH9 DSG4 FAAH2 NGF PRAP1 HERC5 CAMK4 PTPRZ1 SCNN1A PDGFB CDKN1A BTBD16 DOCK4 CEACAM5 FOXA1 MCTP1 IVNS1ABP MLLT3 CGB7 TGFBI CALCRL SLC39A8 FGFR3 KRABD3 TNXB FBP1 KPNA7 ADHFE1 ANTXR2 PHLDB1 XYLT1 CXCR2 ADIRF GABBR2 CCNE2 ELOVL4 H2BC26 LEFTY1 NETO2 IL20RA FGFBP1 PCYT1B MTSS1 ITM2A OR51B5 FOXP2 FLRT3 TMEM45B FOXN1 KCNK10 ADAM28 ARL4C SPOCD1 FOXL2 MAB21L4 PLXNA4 SYNE3 SPARC PGLYRP4 DNAH5 BCO1 TMEM86A IFI44 HS3ST6 SYNDIG1 S100P LIX1L CYP3A7 MAMDC2 BCORL1 RASD2 SLC1A4 SIRPA HTRA1 FA2H DAPL1 HECTD2 SPATA13 RTN4RL1 PGLYRP3 RBBP8NL FOXE1 RASSF4 CFD MATN2 GABRP DOK1 LUM CYP4F3 KRT81 CNKSR3 ALPP SFMBT2 CPED1 FIBIN APCDD1 SLC35F3 LYNX1 OASL SIMC1 MAMLD1 HNF4A TTLL7 RGS7 NR5A2 MME FKBP7 KLRG2 PRODH CRACD SLC9A2 SUSD4 TRIML2 KLHL29 MBOAT1 LCOR CES3 HS3ST2 ATG16L2 SOX9 CGB8 EXOC3L4 STK32A GALC SCEL PNPLA7 ITGAV NFAM1 CSF1R USH1G NUDT11 WNT7A SKIL MPPED2 DMD CALHM5 PADI3 ZNF595 CCN2 CCDC71L ST6GALNAC1 MYOZ1 ACSS1 WNT3 HPGD RASEF ADAMTSL4 AQP10 H2AC4 CCL2 GLS POLN SEMA7A IRAK2 OVOL2 HEG1 BARX2 BBOX1 CALD1 XKRX SPRR1A MX2 APOE SPTA1 SPON2 ZNF808 ZNF563 ACOXL BICC1 PRICKLE2 MT1A FBXO32 KIF3C PAPPA TSPAN7 HSH2D FGF1 HS6ST2 PODXL ASPHD2 VIM SEMA3E VGLL2 CYP39A1 FST NOTCH3 DHRS9 IGFBP3 TENM4 FLNA EN1 KRT6C ZNF736 CLDN3 SULT2B1 PADI1 SOX2 TGM1 SNAI1 SH3KBP1 FOXB1 RPH3AL ITGA1 CAVIN2 GDF6 CPNE8 ROR2 CXCL8 H2AC15 GRAMD2A PALM OSBPL6 BMP7 SERPINE1 DAB2 ADAMTS12 H1-3 SEMA5B CH25H TMT1A PHEX PTPRB GSDMB TLR6 NFATC2 HSD11B2 TGM2 E2F2 ARID3B MAF HSF2BP MUC16 SPHK1 INPP5D IFI27 PRR9 CFH MCF2L PAPLN PMFBP1 PALLD AQP3 H1-6 CALB1 MMP1 IGSF9B MLLT11 FIBCD1 CDH2 PCSK5 LY6D MAP2 PLAU LRRC34 ID4 PALMD HPCAL4 IGFBP2 SCN5A MYLK RGS2 CYP4F12 DCBLD1 BRSK1 TGFB2 ALDH1L1 CNNM1 EXD3 H2AC21 SLPI LAMC2 GPR75 LOX APC2 ARMCX1 MMD BIRC7 PPIC GPR15LG GLI2 EPHA3 ADRA1B KRT15 NFKBIZ CDK14 KHK GPC4 RNF39 ARID5B CXCL1 MYH15 FGF2 LRP4 CIDEB HBE1 TGFBR3 DSCAM HOXB6 ELF3 DLX6
Column: mmc5.xlsx-T_TAS_logFC_2-FRD0_05-names

Genes (330): BICC1 SATB1 TLR4 HSH2D TM4SF19 CPED1 TMEM63C SAMD11 CALB2 STK32A PCLO OSBPL6 CLCA4 FLRT3 GDF6 HDAC9 HS6ST2 DOCK11 ZFAND4 PRELP ICAM1 PLCL1 ITGA1 MSLN ROBO1 EXOC3L4 ALDH3A1 CHAC1 KRT3 EPHA4 PWWP3B DHRS9 VIM PLSCR4 HBE1 EXD3 FES PCDH9 OAS2 PKIB TRABD2B CMPK2 SPAG8 KRT4 TMEM98 CAMK4 BMP7 VGLL2 MATN2 HS3ST6 BBOX1 PRDM8 ARHGEF9 AGR2 ZNF214 ECHDC1 KSR2 PBX3 PMFBP1 SCNN1G NMUR2 EYA2 NEGR1 OXCT1 CALHM5 GFI1 BAAT PLEKHA6 BMERB1 HNF4G PSAPL1 FSCN2 FOXB1 ZNF563 LPIN2 DIO2 IKBKG SLC2A13 KCNH3 MME CILP ARMCX1 NGF NR3C2 CNNM1 IL1RAPL2 CCDC148 ELOVL4 CACNG6 E2F2 NME4 ZNF595 ADAMTS7 RIMS2 MCOLN3 SLC39A8 COL22A1 EVPLL CCL2 RTN4RL1 GBP6 WNT11 ALPG SLC10A6 IRAK2 POPDC1 TFPI2 NOTCH3 ELAVL2 SYNE3 SEPTIN5 ZNF808 CYP2U1 NACAD NGB TRIM31 SLFN11 DSG4 IL20RA ALPP OR51B5 KLHL4 GSTM3 ATP6V1B1 CPNE8 SATB2 IFI6 CAPN6 CNGB1 PAK3 TIAM2 PRDM1 SFMBT2 GPR160 KLK11 GPR132 CRACD SH3KBP1 CYP26A1 SMCO4 DSCAM FBN2 NT5E INHBA CALCRL RASEF HECTD2 PRPH NPBWR1 GKAP1 IL7 SAA1 GAS2L2 CYFIP2 PAPLN SCML1 DOCK4 AMOT FGF5 ZNF736 FABP4 PSD3 LZTS1 CYP39A1 DAZL TLR2 MX2 IGSF9B TLR1 SPON2 THEMIS2 SH3BGRL TTLL7 NR1H3 LOX DAPK1 BMP3 PGLYRP3 SLC2A3 BASP1 CDKL2 IL1A KANK4 ADAMTSL4 SLC6A15 ARHGAP24 MCTP1 FOXQ1 PCSK5 PRODH GABRP DAB2 N4BP2L2 FIBIN FBXO25 SEMA6D SIMC1 ITGA7 KCNMB4 BRSK1 UPP1 FRAS1 CDK14 CA12 MMP1 RIMS1 ZNF804A POPDC3 NAP1L3 SOST TRPS1 SDR16C5 ITGA2B EN1 CHRM3 ZNF486 COL9A2 PLCE1 ENPP5 CFH SYTL5 TENM1 GPC4 PRAP1 CDKN2B SNAI1 FBXO4 COL21A1 TP53I11 SEMA5A KCTD15 ERBB4 S100A9 ZNF429 MLLT3 FOXP2 MYH11 IL12RB2 LYNX1 HLTF MAMLD1 PCDH11X GPR15LG POU2F3 STC1 XKR8 KIAA1549L NEO1 GALC CFI LGR6 PRICKLE2 MTSS1 PDE3A LCN2 TEDDM1 RHOBTB1 GLI2 ZNF253 KCP HOXB6 PLA2G10 SPARC ZFHX4 GRK3 SLC15A3 PALMD CNTN4 KCNJ2 TGM2 PLXDC2 FAAH2 ENPP4 TLR6 EDNRA HTR1D ARMCX3 SLC22A3 PSG5 ATP8A2 SYNDIG1 LCP1 CCL5 ZNF880 CCN2 RADX NCKAP5 NUDT11 MPPED2 DMD RSKR PTGIS PADI4 ACSS3 CASP1 RORB APCDD1 SYNGR1 ADAM28 TGFBR3 PALM RDH12 LUZP2 LAMA4 CYP24A1 MAFA TNS1 S100P RNF144A NETO2 MUC16 IL21R PDGFRB GNG11 ALKAL1 CEACAM6 CSAG1 TOX SCGB1A1 DLX5 CACNG4 IFI27 BAMBI FAR2 ITM2A CDH23 POMGNT2 MT1A MMP12 SLITRK6
Column: mmc5.xlsx-T_TASvs_T_logFC_2-FRD0_05-names

Genes (58): KRT3 TRIM31 FOXN1 GPR132 CYP4F12 CCL17 ALDH3A1 ELAPOR1 SLC39A2 MBOAT1 AGR2 GPR15LG S100P FBP1 SCGB1A1 MPPED1 KLK11 MB KRT1 FOXJ1 ABCB11 TGFBR3 ALPP IL20RA KRT9 TGM5 LY6G6C KLRG2 SCEL ARHGAP28 LYNX1 RNF39 STOX1 LYPD2 CLDN8 CEACAM5 ALPG DEFB1 ACE2 PGLYRP3 CEACAM6 PGLYRP4 ATP6V1B1 PLLP FOXQ1 KRT4 TCN1 CYP2W1 CALB1 PRELP LUM SCNN1G ROR2 CYP26A1 DHRS2 THEM5 NRG2 PTGES
Column: mmc5.xlsx-Common_down-61_common_downregulated_elements_in_TGF-b_TAS_and_TGF-b_TAS

Genes (71): SLCO4A1 E2F1 HPDL SECTM1 TGM1 PSCA ANK1 FAM111B BARX2 LYPD6B RGS16 EPB41L4A FGF2 GRHL3 BLCAP CH25H ID1 KITLG RASSF5 ID3 AQP3 NOXA1 ID4 SOX2 RASL11A ELF3 GSDMB TMEM140 SULT2B1 RIBC2 INPP5D E2F2 CXCR2 CCNE2 SLC37A4 BMP3 OASL RAET1E CCL22 NFKBIZ PLAAT4 SERPINB10 POU2AF3 RHOV SLPI CYP3A7 XKRX SERPINB3 ALDH1A1 CIITA CDH23 CXCL8 GGT6 KRT13 BCO1 SCNN1A HERC5 ZNF488 PTPRZ1 THRB DAPL1 ST6GALNAC1 TBX20 TSPAN8 TMEM45B HPGD NR5A2 MAB21L3 SPINK5 SPRR1A OLFM4
Column: mmc5.xlsx-Common_down_T_T_TAS-75_common_downregulated_elements_in_TGF-b_and_TGF-b_TAS

Genes (84): PLCE1 KLHL29 TNNI2 WNT11 SFMBT2 MTSS1 CCBE1 FAM43A FLRT3 MUC16 DSG4 PRAP1 CACNG4 KRTAP5-7 POLN PLEKHA6 ZNF253 MAFA PAPLN NAP1L3 MROH7 EN1 IL1RAPL2 ADAMTSL4 IGSF9B BMP7 TP53I11 KCNK10 GAS2L2 NTN5 DAPK1 PALM DLX5 ZNF880 ACOXL TNXB GDF6 KCP TNS1 CNTN4 CRIP1 ZNF528 PCDH9 MSLN EYA2 LRRC24 UPK2 ZNF736 GRIK2 PRKAG3 RTN4RL1 SEMA5A IVL SUSD4 MT1A TMEM59L MCF2L ERBB4 SLITRK6 FOXE1 HS3ST6 LY6D SPON2 SEMA6D EVPLL APC2 LUZP2 GABRP ZNF486 KLK13 EXOC3L4 HTRA1 ATP8A1 POU2F3 LAMA4 FFAR4 ZNF808 APCDD1 ZNF429 GLI2 DLX6 BMPER BCAS1 GAST
Column: mmc5.xlsx-Common_down_TAS_T_TAS-92_common_downregulated_elements_in_TAS_and_TGF-b_TAS

Genes (32): FKBP7 DKK3 LCOR MMD ECHDC1 SFRP1 RASEF GPC4 TM4SF19 ANOS1 EPHA3 MCOLN3 SERPINE2 SYNDIG1 MYH15 TNC ATP2C1 DACT1 MYLK SLC9A2 KCNS3 MAP7D2 GNG2 RBMS3 IRAK2 FCRLA WIPI1 SHROOM4 ZNF804A PAK3 POPDC1 SPHK1
Column: mmc5.xlsx-Common_up-32_common_upregulated_elements_in_TGF-b_TAS_and_TGF-b_TAS

Genes (119): R3HDML TGFB2 LIPG FAM221A SDR9C7 NEURL3 SHANK2 CGB5 SLC2A12 COL16A1 CST6 GPR75 ADAM19 FIBCD1 TGM2 RASGRP1 CCM2L ITGB6 CCN2 COL5A1 PTPRB PLXNA4 CD86 SCN7A KCNK3 KIF3C PDE4C KLHL6 HS3ST2 VASN FLRT2 MMP2 PDGFB SERPINE1 LARGE2 TPM1 DNAH5 PHLDB1 CSF1R CDH2 HTR1D CNTF ADAMTS15 RGS7 AKAP12 GRID1 MYOM3 RASD2 ADRA1B NFATC2 PRKCA AMIGO2 SKIL KPNA7 LIX1L GABBR2 KIFC3 MAF SLC1A4 ADCY1 DCBLD1 LTBP1 MTURN TARP CSDC2 CHST11 DYSF FN1 STK32A MYOZ1 WNT3 HEG1 FOXL1 PRR5L NGF PRR9 CGB8 CGB7 TMEM88 PHEX AQP1 PMEPA1 SIK1 PALLD HERC3 OLFM2 GEM MMP9 HPCAL4 KANK4 TAS1R3 IL11 TMEM86A SMIM3 PADI1 TGFBI FGF1 MAMDC2 SH3GL3 BIRC7 SPOCD1 RDH16 PAPPA LAMC2 SEMA5B TAGLN ABLIM3 MARCKSL1 AMTN ARL4C SIRPA HSF2BP SPOCK1 PADI3 SEMA7A FZD1 VGLL4 SOX9 CAMK1D
Column: mmc5.xlsx-Common_up_T_T_TAS-126_common_upregulated_elements_in_TGF-b_and_TGF-b_TAS

Genes (137): BBOX1 HECTD2 NMUR2 SLC6A15 DOCK4 CYP39A1 CALCRL NETO2 NCKAP5 CDK14 TC2N RORB CCL2 PRICKLE2 SAA1 SLC9A9 LRP4 FST PSD3 TFPI2 MSRB3 DSCAM SYT1 EDNRA NEGR1 RHOBTB1 IFI6 TLR4 CALB2 SRPX INHBA TRPS1 TBX18 BRSK1 ROBO1 AREG TMEM52B SLC35F3 BMERB1 BASP1 ITGA1 CNNM1 PCLO NNMT SH3KBP1 HLTF TMEM170B MX2 ZFHX4 TENM4 TRIM36 LOX FIBIN GRK3 FBXO25 PLSCR4 FRAS1 IL7 DAB2 DNAJB5 IL12RB2 SLCO2A1 FOXP2 HBE1 CPNE8 RTL8B OSBPL6 MCTP1 TRIB2 POPDC3 TLR6 TTLL7 ZNF214 SEMA3E PRDM8 HSH2D LRRC34 ZNF595 ITM2A ENPP5 ACSS3 TSPAN7 BCORL1 CFH AQP10 CAMK4 FGF5 S100A9 ENPP4 SLC39A8 ELOVL4 CPED1 FAAH2 CAPN6 MLLT3 GNG11 BAAT SATB2 NUDT11 ARMCX3 DOCK11 KLHL4 OR51B5 SCN9A MAMLD1 LCP1 BNIP3 THEMIS2 BICC1 ADAM28 RADX HS6ST2 IFI27 KCNJ15 IL1A PWWP3B ITPR1 DMD FAR2 SIMC1 KCNJ2 CRACD RIMS2 VGLL2 SMCO4 MME CFI COL9A2 SPARC TENM1 PCDH11X LCE1C CHRM3 ARHGAP24 RIMS1 OXCT1 ARHGEF9
Column: mmc5.xlsx-Common_up_TAS_T_TAS-144_common_up-regulated_elements_in_TAS_and_TGF-b_TAS

Genes (11): CDKN1B BMP7 BMP3 WNT7B CEBPD CD44 S100A4 NAP1L1 RGS2 PTK2 JUP
Column: mmc3.xls-down_3h_vs_0h-Unnamed_13
Caption: expressed genes between 3 and 24 h post-TGF-β stimulation (Figures 1B–1D; Tables S1 and **S2**)  Table S2. List of TGF-β-Regulated mRNAs, related to Figure 1Excel table with 7 sheets, 2 sheets per time point of the time-course experiment, one for upregulated and one for downregulated protein-coding genes, plus a Volcano plot sheet. Each sheet depicts the list of genes with their IDs, expression values, and statistical analysis

Genes (14): TGFB2 NME1 WNT11 GSK3B CDKN1A LAMA3 DOT1L HDAC1 MMP9 VEGFC KLF8 FN1 WNT7A GNG11
Column: mmc3.xls-up_3h_vs_0h-Unnamed_13

Genes (36): SUZ12 PTBP1 FBXL14 MET CAV2 PTK2 PCNA RGS2 CDKN1B KDM1A YBX1 BMP7 MCM4 CSNK1A1 MCM6 SLK MMP28 RBFOX2 MUC1 CEBPD NOTCH3 FAM3C ITGA6 RUVBL1 JUP CCNG2 MT1M BMP3 TCF7L2 NRG4 BAIAP2 ESRP1 WNT10A JAG1 S100A4 NAP1L1
Column: mmc3.xls-down_8h_vs_0h-Unnamed_13

Genes (34): ESRP2 TCF3 FGFR2 MMP13 MMP3 ITGAV WNT11 OPN1LW IGF2 MBNL1 WNT7A CDKN1A NME1 SRC BMP6 FZD7 MMP9 RAC1 CTNND1 SNAI2 BCL2L1 LAMB3 VEGFA LAMA3 TGFB2 IL6 EP300 PDGFRB ERBB3 MT1A VTN CDH11 VDR BMP1
Column: mmc3.xls-up_8h_vs_0h-Unnamed_13

Genes (39): FBXL14 BAIAP2 CDK4 NOTCH2 S100A4 PTK2 MUC1 MCM6 CSNK1A1 YBX1 KDM1A LRRFIP2 ARF6 WNT7B CEBPD SLK NOTCH1 WNT10A RGS2 ESRP1 PCNA WNT4 EGFR WNT2B CCNG2 FGF2 NOTCH3 BMP3 MCM4 TCF7L2 TMPRSS4 NRG4 NAP1L1 BMP7 JUP MMP28 WNT6 SUZ12 CDKN1B
Column: mmc3.xls-down_24h_vs_0h-Unnamed_13

Genes (39): SLC39A6 TP73 ITGAV RHOB BBC3 WDR5 WNT7A DDR2 ESRP2 TCF3 CDKN1A VEGFB MMP9 WNT2 LAMA3 VDR FZD7 CDKN2A MT1A VEGFC BMP6 CDH11 MMP3 LATS2 LAMB3 BCL2L1 PDGFRB OPN1LW VEGFA MMP13 RAC1 MBNL1 CTNND1 SRC IGF2 FN1 SNAI2 VIM TGFB2
Column: mmc3.xls-up_24h_vs_0h-Unnamed_13

Paper: PMC6859500 (part 1 of 3)
